Paper: PMC6739963
Source: Rummagene, which extracts columns of genes from supplementary tables. Genes are given as human symbols even where the study used another organism, and not in the table's order.

Column: 13045_2019_777_MOESM1_ESM.docx-0-Gene
Caption: PCR reactions were performed in triplicate. The primer sequences are listed in Additional file **1**  Supplemental Information. Lists of primer sequences, primary antibodies used and sequences for siRNA. (DOCX 26 kb)
Genes (7): PARM1 GLO1 EGFR GSTM3 KLK6 LAT2 OLR1

Column: 13045_2019_777_MOESM4_ESM.xls-mRNAs-Gene_Symbol
Caption: in gemcitabine resistance by using gemcitabine-resistant pancreatic cancer cell line AsPC-1/GR. We then identified 72**4**  Supplementary Material 2. mRNAs displayed differential expression. (XLS 3137 kb)
Genes (1278): DUSP16 CKS2 B2M TM4SF1 PTPRG TRRAP PRDM8 ADGRF1 SLC22A4 PADI2 CAVIN3 PRKCH DTWD2 CMTM4 RFXAP CPNE8 PON2 SECTM1 MALL HNRNPH1 ZC3H7A FBXO16 VCAN CDHR5 PUM3 ANXA3 SLC16A14 SRPK1 MOGAT3 PLAUR RORA SLC46A1 HKDC1 MELK RRP1B RRM1 TGFBR3 S100A14 PTK2B HSD3B7 ZNF589 OAT MVP ARSD ATG16L1 ID2 FOXO1 VNN1 SLMAP PLAC8 SLCO3A1 SUPT16H PRSS1 SLC22A15 IL33 CPNE3 ZNF594 CES2 ZDHHC2 CALB2 SLC2A10 SCARA3 FRK RTL8C AKR1C2 TTF2 CKMT1A SLC20A1 PLEK2 ME2 UBE2M IL20RB MGAT5 PPP1R9A ITPRID2 CYP4F11 MUC20 KLK7 SEZ6L2 RTL8A DPY19L1 CDH17 SMPDL3A LHFPL2 C6orf15 TAB3 CEACAM1 C6orf141 SCG5 SH3BGRL3 CBL SUPT4H1 GNA15 CNDP2 TBX3 ZFAND2A IL10RB PRSS12 TXNDC11 DDX60 RRAS LTBP1 CRIM1 HOOK1 SHMT1 ITM2C NOMO2 CLU WDR3 CACNG4 EFNB1 VSNL1 MAPK9 NUP210 TBC1D30 PTPRS IQCB1 CCND2 NCOA3 SLC25A10 SLC23A2 IL2RG ANGPTL2 EFNA5 DYNLRB1 KNSTRN RNF24 PPFIBP1 POLI ALDH3B1 SPRY4 MAP4K4 SMPDL3B CCNB1IP1 IFI35 CCNC PROS1 KIFAP3 KLHL5 ZNF551 PGM2 MACC1 UBALD2 IL18 SKAP1 C1QBP DNTTIP1 PROCR SLC10A3 ESCO2 PCCA MSN PCLAF CLMN MLLT3 TMEM37 FAM169A ARHGEF10 PRSS21 ATF7IP2 NASP BAIAP2L1 EPS8 NOA1 G6PC3 GALNT3 CASK B3GNT2 SH3PXD2B CEACAM6 ARHGEF26 TUBGCP4 SPNS2 SLC1A1 SOX9 PARP8 PRF1 NR2F2 MYO10 FRAS1 CHM SESTD1 TMEM131L PTPRE TMBIM4 SLC44A3 GSTP1 HOXA6 ACADSB DUSP5 GRHL3 LGR5 LYN FUT3 FDX1 CIART ANTXR2 SOX15 CDK8 FIP1L1 LPCAT2 TMPRSS3 SEMA3C HIP1 IGFL4 TTC19 PI3 ESRP2 SERPINE1 CYB5A KIZ DHRS9 CTSA SNAPC3 MYO1D MMP14 C1orf210 MMP1 RHOT1 CNN3 H2BC21 ALDH5A1 SIK1 NR4A2 PSD3 CLSPN TGFB1I1 CNTFR TUBAL3 TMPRSS13 CLDN2 GPER1 DDX3Y RPS6KA6 ATP6V1C2 VIM QRSL1 CYFIP2 CLMP ARHGAP23 RASGRF2 VAT1 KCNE3 TIPARP TMEM176B MMP7 STN1 SLCO1B3 ZNF438 SIAE ADGRA3 PRSS22 PLA2G12A TMC7 NEDD4L PXK ATL3 PLCB3 HIGD1A RPSA CHSY1 SIPA1 OASL GEM SBDS SH3BGRL2 PNPLA1 GPA33 ITGB1 NRP1 PTPRU S100A4 MXD1 ALAS1 TSLIG3B CARD6 ACAA2 GDF15 TMEM165 PIP5K1B ZNF518B PPARG DPP4 SEC14L2 SMAD3 THRB LOXL1 IL1RN PRC1 NIPSNAP1 PLIN2 UTY MLKL FYN KLK6 H3C2 HSD3B1 SH2D4A ACACA CFAP263 TMX3 SNX25 SGF29 PCSK5 ARHGAP11A SLK IQCK PARM1 ELL2 SMAD2 CLCN7 MET VKORC1 MRPS6 GPR183 VPS35L CMTM8 SLC7A8 EGR1 STX17 CADM1 SLC27A2 DDX10 SH3BP4 IFIT3 CCT2 SATB2 RNFT2 KCNK1 AASDH GNG4 RCC2 NLRP2 TMEM117 IFI16 H2AC6 HAS2 NEU1 AGK SLC6A8 DRAM1 NEK4 ERAP2 CDA ABCC4 BSPRY STK10 CDCA7 GIPC2 NFIA LY6E ARHGEF2 SNX30 NDRG1 ARHGAP32 NPSR1 MALT1 BTC CDC20 TGFBR2 ENG SLC46A3 ST3GAL1 ID3 FOLR1 PPAT GNPNAT1 PORCN CD24 AHCYL2 MGRN1 FARP1 OPTN FOXL1 CEACAM5 CTNNA1 H4C4 ADAM8 VANGL1 STRBP MUC17 KCNV1 CLTCL1 INVS PRR9 TPCN1 DHX40 ENDOD1 PPT1 BAIAP2L2 LHX1 A1CF DKK1 CPVL NMU MRPL15 OGDH PTGR1 HK2 CORO2A DPP9 USP46 NETO2 KDM5D SEC31A CAMSAP2 ZDHHC21 HDGFL3 VPS4B EPS15L1 SHC1 ELK3 BMP6 SEMA5A SPINT1 COG6 TRNP1 DHCR24 ZNF35 ATP2C2 PRRG4 SLC22A3 TMEM164 IZUMO3 CAPG TNFAIP2 SCMH1 DDHD1 MID2 TP53 PGM2L1 FLOT1 SAMHD1 FHDC1 PRKAR2B GSTT1 HNF4G IFI30 KIT PELI2 RAB22A PDZK1IP1 NALF1 PAK2 BMPR2 RCN2 TMEM200A C2orf15 PGM3 NCEH1 PKD2 ANO6 SH3GL2 CCNB2 MCC GDA TTC13 DNM1 MCM3 IPMK XYLT1 ITGA5 ZCCHC2 CAMK1D E2F8 ALDH7A1 FOXA1 ARHGEF19 PHF6 KRT8 PROM1 MYO1A TNS4 ADGRG1 ARPC1B ETFA RALGDS SKIL FAXDC2 CPOX SACK1A SLC37A2 USP9Y SMC3 FKBP3 BRPF3 CPNE2 SPON1 GOLM1 MGAT4A PPT2 TTC39B SULF2 ATP13A3 AMOTL1 ABCB1 OGFRL1 TOP2A AHNAK2 GM2A NR1H3 SLC6A6 PTPRH TRIM16 GREB1L SORT1 PTGIS CDS1 ABCC2 MYH10 PHGR1 PITPNC1 CCDC88A LAMC2 KPNA3 ANKEF1 PRDX2 PLB1 RAB32 SIPA1L1 ZSWIM5 MTMR11 LMAN1 UPK3B NUP54 OSMR NR1I2 RBMS1 MYO5B CST7 SHH UBASH3B BCL2L15 TMEM106C IL22RA1 TRIM29 MCM6 VSIR TGFBI CD44 SHTN1 TC2N MBOAT2 DDX52 MAFK SERPINB1 IGFBP3 PCDHB11 PITRM1 CD68 DARS2 CAT MBD2 ELAPOR2 CHAF1B PAM CLDN3 TMIGD1 ERO1B ARFGEF3 PCNX2 CEP78 NUAK2 SCD GCH1 RIN2 LMNB1 GLUL OTUD3 KCNQ1 HACD2 TMC4 TBC1D8 NOG HOXB5 SELENBP1 CD81 IL1B GNL3 ZNF134 LIPG SRPX2 RASEF TMEM14A TPD52L2 SERAC1 PHGDH THBD C1orf21 CEP170 ZNF236 ARHGEF9 SLC18B1 ARL17A CDH1 GSDMA IRF6 GRK3 PIP4K2A PHLPP1 GALNT5 RUSC2 L3MBTL3 IL1RAP EVI2B MAOB GCNT3 UBE2E1 FXN MAP3K5 CD82 KCTD7 HSPA4L FERMT1 KDSR FBXO10 ANKRD29 ZYG11B IARS1 AK3 SBSPON LRP5 SELENON CAAP1 GPD2 SLC44A5 FUNDC2 RIT1 WDR7 GALNT12 ABCA12 LGALS1 ICA1 SAMD9 SIMC1 FZD3 HS3ST1 LAMP3 MPV17L INPP5D MSI2 SPRR3 TGFBR1 CLRN3 SLC2A12 KIF23 ERAP1 ACSL1 GNAL SNTB1 MSLN ASAP1 SNX2 MAP7D3 CAPN5 RANBP9 LMO7 TBCEL CHI3L1 RASA3 TMEM176A IQGAP2 HLTF GALNT6 FUT2 TAOK3 MKI67 H2AC4 BCAM SPATS2L HOXA5 NID1 BST2 GULP1 TMEM131 FNDC10 NUDT19 GRAMD1B IRS2 LIX1L FAM110C BUB1 EXO1 MYO1B FGD5 MAD2L1 ENOPH1 AGR2 FLRT3 PRMT3 OXCT1 ANXA6 HTR1D DOK4 G6PD FCHO2 NCF2 SLC39A6 H3C12 CD22 EXD2 PCDH7 SLC43A1 SMIM3 IL1A ALDH1A3 TNFRSF10B NAA35 ANKH VLDLR PTGFRN TMEM86A ANXA9 MCL1 PTPN13 FMNL2 UBXN10 ZNRF3 FOCAD MAP7 MEPCE FIG4 PFN2 MEF2D ARHGAP12 LPGAT1 TMPRSS2 PAICS ZNF521 LAMA4 OSER1 TLN1 LDHB MTSS1 ZEB1 KLF6 ACSF2 PMEPA1 EPB41 LYZ PRKCA ATP9A PRDM1 BMP4 FAM234A STRAP PATJ DPH5 UNC93B1 PIGN ZFYVE9 CD59 ATXN1 ATPAF1 KCNN4 GUCD1 CR2 AHCYL1 DSG3 CDC25A KRT80 EMP2 SNAI2 MYO5A IFNAR2 TMBIM1 H2AX NDC1 RALGPS1 PCDHGB2 TLR6 AKR1E2 TNIK PSIP1 CREB3L3 STRIP2 MYRF TMEM127 RAB3IP LRRC8B PLAA TSPAN1 POLD4 NUSAP1 RAPGEF1 HDHD2 ANXA13 APOBEC3F DOCK5 QKI PARP3 IQGAP3 IFI6 SKAP2 NRP2 TM4SF4 SKP2 ASPHD1 FABP3 EHD2 FGFBP1 COTL1 ARRB1 ARRDC4 TMEM51 HPCAL1 PIM1 RAVER2 RNF19B LDLR HMGN3 RHOBTB3 CAV1 SMAD6 ZMYND8 KLF7 HEPH KCTD5 GSTM1 ABCG2 ARG2 SPRR2B AXIN2 NOMO3 CREG2 SPRR2A PCDHB14 IL37 SLC30A9 PYGL HID1 GPX3 CLDN7 CAPRIN2 LYPD3 KPNA7 FANCI ABHD17C SERTAD2 ACSS2 SYTL5 PITX2 ST6GALNAC2 PLS1 POGLUT3 PBK DDX60L STOM HOXB6 AP1M2 ZFP3 TNNC1 RELCH EMP3 PODXL AKR1C1 OLR1 MEAK7 H1-4 SH3TC2 ASAP2 ARRDC3 GATAD2B CCNA2 PLTP PKP2 PSAT1 SPPL2A CYP2J2 MARF1 RGS2 RPS6 IFT25 SLC44A2 NARS1 H4C8 FRMD8 FUCA1 KRT20 TIPIN CFLAR HOXB9 CLDN1 ST3GAL5 PTK7 DCBLD2 PM20D2 LGALS8 ME1 FNBP1 ILDR1 SMPD1 HNF1B TIMM21 CDKN2B STC1 PEG10 MAP2K4 IRAK2 TNFAIP3 FNDC3B MADD PNPLA4 LRATD2 LANCL1 H2AC8 HLA-B ARHGAP10 FRMD5 SYK BMP1 TNFRSF12A PCDHB10 ANKS4B KYNU MEST SLC2A13 ELF4 ANKRD22 CPEB2 CCDC68 DUSP1 HIBADH SLC16A9 MVB12B NFATC2 PTP4A1 RAP1GDS1 FAM107B HEATR6 ZNF512 DYM URI1 STIL FBXO32 GTF2IRD2 NFE2L3 SKA1 H3C1 CTDSPL NFATC2IP KIRREL1 MRPL3 PNMA1 NAV3 SLC1A4 RHOB TIGD2 BAG2 TLDC2 SLC36A4 C17orf75 ANO1 SHROOM3 SLC7A2 GBP2 HMGA2 NCBP1 FAM43A CHRAC1 FGD6 MN1 ENPP5 TP53INP1 BMERB1 ERLN RDH10 GAA HHLA2 KLK1 MORC4 TIMP3 KCTD1 OR1F1 ATP8A1 IGF1R DIS3L LTBR GSTM2 WFDC2 TFAP2C TMEM150B PLAG1 RTRAF RTL8B AXL DENND11 STEAP1 LRP6 TOX3 EMP1 TMT1B GLB1L2 KCTD15 KPNA2 SEC11C MTARC1 TM4SF18 GJB3 MOCOS ACSL5 LPIN2 TXNRD3 CMKLR2 KIAA1549L PDK4 TNFRSF10D FOXQ1 COPG2 SPTLC2 SLC38A3 RNF43 SERPINE2 SPRY2 GOLM2 SLC5A1 FHIP1A IDH3A CTSL CHMP4B GABRE CGAS MUC1 TFPI CDCA7L TLR4 FBXW10B DSC3 PLAU AIF1L GSTM4 GOLIM4 PRR15L HBEGF SAMD5 PSTPIP2 SEC22B PEAR1 ITCH DOP1B CMAS CYB5B CIDEC HAS3 P2RY2 KREMEN1 PLAGL1 ASS1 TUSC3 TPM2 WDFY2 SMURF1 NR3C1 CHST15 ALOX5 HLA-A MAL2 HSD17B2 GRIN2D SLC25A45 GLO1 CDH3 CHAC1 TM4SF19 FAT1 GATM GPSM2 SLC15A1 MAML2 SLAMF6 CCL20 NOMO1 EGFR VAV2 OIP5 IFNGR2 ETV1 FECH PIP4P2 NSD1 MRS2 CLOCK SULT1C2 PLEKHM1 FAM171B H2AC17 PDPR AKTIP ERBB3 LGALS4 KCNJ5 GJB5 SDC1 PPL RICTOR EEPD1 RALGPS2 KIAA0040 MPP7 VGLL1 BCL6 ATP2B4 KCNQ3 HLA-C PRCP TXNL1 PEA15 PFKP LRRC8D GCLM LYPD6B CKMT1B PLBD1 MB21D2 ELOVL5 RAB25 CDCP1 TFAP2A LUM RWDD2A SERPINB5 NHERF2 TLCD4 PLA2R1 CDX2 FAM3C KLK11 DUSP4 H4C15 NTSR1 TICRR MAN1A1 BCL9L TGM2 FBXW10 FOSL1 PRSS8 GK5 DHRS3 PLOD2 ERN2 EIF1AY ZNF607 APOBEC3B TRPS1 H1-0 B3GALT5 SLC9A7 CTSC CDKN3 NFIB SGCE RABGGTB AKAP12 HTRA1 JAG1 AKR1C4 SLC12A2 CADPS PRAF2 ABLIM3 GXYLT2 ARPC1A SMAD4 ZNF649 ATP2C1 LRP12 FAAH2 KRTCAP3 GRHL2 PRKAA2 EXPH5 PAIP2B INPP1 HOXA7 PDK3 NPAS2 ARPP19 ETS1 PPP1R18 RAD51C RAB31 SLC25A6 SAT1 MYO1C SLC30A1 ADAM19 PXN PAWR CD99 ANPEP AMIGO2 SEMA3F ATP8B1 TRIB1 SLFN5 SLC25A27 UBE2J1 PROSER1 IGFBP1 FGF19 GSTM3 TMEM52B AKR1C3 CPPED1 GRK5 GAS6 TIGAR ALDH1B1 HSD17B4 SLC16A1 DGKA CYBA SPRR2D GFM2 CPM RAPH1 NGEF ADGRF4 TM7SF2 USP14 ITGB8 B3GNT5 ZNF506 SLC38A2 GPR63 STEAP2 FXYD4 LMTK2 CHST11 SEMA4B ITGB4 MYO5C ELOVL7 DENND5B RRN3 SQOR HIPK2 ITPR2 PLIN3 RNF157 EPHA1 CYP2S1 TRIM28 ATP1B1 TM4SF5 RAB5IF IFI27 SEL1L3 SIPA1L2 ARHGAP28 ZNF814 MYO7B ATOSB XRRA1 CYP1A1 CARHSP1 CDC6 PLCD3 BRI3 CYP3A5 FOXN2 TMEM140 CALCA UGT8 TRIM31 ZDHHC13 CDHR2 IZUMO1 PLCB4 ABHD6 EFNB2 FA2H TTC9 AIG1 RAP1GAP2 SNX12 DCUN1D5

Column: 13045_2019_777_MOESM2_ESM.xls-差异ncRNA-overlap
Caption: in gemcitabine resistance by using gemcitabine-resistant pancreatic cancer cell line AsPC-1/GR. We then identified 7**2**  Supplementary Material 1. Upregulated lncRNAs and 385 downregulated lncRNAs. (XLS 577 kb)
Genes (328): MEF2D G6PC3 RRAS ZNF438 FARP1 PLAGL1 HDAC2 BMP1 SLC2A13 TMEM164 KIAA0040 RC3H2 EXPH5 MRPS14 SLC2A3 TNFRSF10B ATXN1 UBE2H DEMA1 SRPK1 TEX14 RPL30 XYLT1 PTP4A2 FAM43A ZNF721 AP1G1 CEP170 RASGRF2 ANO1 RAB5IF SYDE2 DCBLD2 DHRS3 DUSP4 TBX3 ZBED3 VAMP4 PRRG4 CKS2 TMEM167A MUC1 MYB COX11 MSLN STX2 JAG1 COG6 ATPAF1 TNFAIP3 CEACAM1 TXNL1 ARHGEF2 CHID1 TPD52L2 PTP4A1 ENG CCM2 ZNF827 LHX1 FER RIN2 TTC19 DDX5 TJP2 ARFGEF3 SPRR2D AHNAK2 ARL4C ARID5B SLC22A23 BCL2L15 KCNQ3 NR2F1 TESC ATL3 HAS3 PHF1 DMKN FNTB PTK2B CLDN3 CD59 A1CF MMP1 CHST11 TRANK1 CKMT1B STRBP FBXO31 PLEKHM1 HIPK2 FBXO10 PPARG ST3GAL1 JADE2 PCYT1A CHD3 SMAD5 RELA RASSF8 ZNF697 CEBPB SYT17 FASTKD4 SHROOM3 TLE4 IFI16 ATP2B4 ZNF391 H2AJ IFI27 BCL7B LIX1L CASP8AP2 TMEM67 ACAT1 CALB2 TIMM23B SBSPON ZNG1F NPSR1 RBMX PTPRS MYO1E TRRAP POLR2B TAGLN2 FOXP2 HMGN1 PLA2G12A DUSP9 MUC17 PTCD3 PMEPA1 GSTM4 SPTLC2 TPGS2 SEC16B EFHD1 DAB2 COTL1 SLC5A1 STN1 KLHL23 GGCT SLC9A3 CDHR2 PLAT KDM4C ASS1 ATP6V1E2 RADX FOXC1 MCUR1 MAP2K4 CYP3A5 MCL1 TSTD1 FHL1 TUSC3 GDF15 AKR1C1 RBPMS KHDC4 JMJD1C AIMP2 FGF18 SAMD5 MUC4 AMN1 ATG16L1 RTL8A LPIN2 DHCR24 CENPS-CORT CES2 ATG12 RAB34 TACC1 G6PD FGF2 PDPK1 SIPA1L1 SLC2A10 GRK3 ZNF585B B3GALT5 XPC PRKCD SMAD3 ERMARD FGD6 ABCG1 PGAP4 SYN3 IFNE SLC12A2 MGAT5 IL22RA1 NDC1 KANSL2 B3GNT5 TGFB1I1 SNX12 SMAD6 TP53 KLF6 GNG4 ADGRA3 HEPH CWF19L1 EGFR KANK1 KIZ ENC1 SLCO1B3 HAUS1 EXD2 AIF1L GCH1 ERFE GSTM3 NOP58 HSPA12A SH3TC2 ZBTB7C ACTR3B TGFBR2 ALDH5A1 NEDD9 HLA-G RPL37 CAMK1D FAT1 SLC48A1 ZC4H2 TFPI PHLPP2 SIRT2 HSPA9 HOXB7 KCNJ5 NAP1L4 NEDD4L TLR4 GAB1 NUCB2 MTSS1 PARM1 TMEM165 TNIK RBM47 IL33R RPF2 SEMA5A PON2 PITPNC1 TMPRSS3 HMGA1 KPNA4 GK5 MBOAT2 BACE2 CNTFR WDR43 ABCC4 PBX3 FBXO32 GCNT1 PTPN13 RAB3GAP1 KCNQ1 SPINT1 PAM RASSF3 SH3RF1 SAT1 SORBS2 CHPT1 RASEF BAIAP3 CCDC71L B2M PLIN2 IZUMO3 CKAP4 GPX3 SESN3 SERPINH1 HKDC1 EP400 UPK3B FOLR1 RTEL1 NEK2 TGFBR3 SLC28A3 CAPRIN2 ELAPOR2 FOXA1 ERLN IFT25 MAP7 LRP12 AP1S1 CHRAC1 CR2 CLU TAGLN CBL FAM107B MYH10 UTY MACC1 ABCG2 POR PLAG1 EIF6 SERPINE1 MGAT4A SLC35E2B GSTT1 MID1 SESTD1 ICAM1 TMC4 TBC1D30

Column: 13045_2019_777_MOESM2_ESM.xls-差异ncRNA-antisense
Genes (78): PRSS55 IKBKG MAST4 ZBTB37 MAP1LC3B AFAP1 ZNF827 SLA2 THBD RAPGEF3 ASAH2B NECAP1 RCC1L TRPM2 TNRC6C PDPR AVL9 C4orf51 VIM LSM3 MKLN1 RHOBTB2 LHFPL5 SLC51A CUX1 MCF2L PTPRG PPP1R14B WRAP53 ENO4 PRKRA TP53TG5 KLRC4 ETFBKMT RBP2 ZFPM2 B3GALT5 GPLD1 MRGPRD ACOT2 MCF2L2 RECQL5 GRIK1 AGAP2 CD59 TIMP3 PSMG4 CUTA ARFRP1 ZSWIM7 SYTL4 SPATA31H1 SLC38A2 PCSK7 AGAP4 TMEM52B EPB41L5 SLCO3A1 AP3S1 PHACTR4 HEXIM1 STX3 CROCC TOM1L1 ABHD16B KAZN IL17D ZSCAN25 FYTTD1 SAMD12 STRC SMURF1 XXYLT1 VCAN DNASE1L1 REDIC1 FKBP5 ATP5F1A
